Gene lists read by software from the paper's tables and supplementary files (Rummagene). Names were converted to human gene symbols, whatever the organism studied; row order is not kept.

Genes (28): STC1 EPHB4 CKAP2 CPEB2 NRG1 ETNK1 SCARA3 ATP2B1 ZNF662 COL1A1 TARBP1 NDRG4 FOSL1 P3H1 TGFA URB2 LOXL2 PMEPA1 CSF1 ZEB1 HECW2 SLC7A5 ARHGEF19 ATP11A TTYH3 SLC6A6 CDC14A KIF26A
Column: Table2.XLSX-Specific_mRNAs_in_ceRNAnetworks-COAD
Caption: Click here for additional data file

Genes (12): MATCAP1 DST TNK2 GMFB ABCB6 CAV2 RFWD3 ARHGAP39 FBXL5 CDC42EP3 DSN1 RPL28
Column: Table2.XLSX-Specific_mRNAs_in_ceRNAnetworks-READ
Caption: Click here for additional data file

Genes (47): CPS1 CDCA4 SLC16A14 LY6E LAMA4 HOXC13 AMOT BMP1 SPRY4 TMC7 HOXC11 ELN KIRREL1 ZBTB47 KIF23 EMP1 SASH1 CDC25B ADAMTS7 PDK4 NAT14 SCN8A TRIP10 RELT ITGA5 CCNE1 PLEKHA6 GNA12 PTHLH ANLN SNTB1 CHEK1 GPT2 NID2 SPTBN2 GADD45B PSMC3IP CSGALNACT2 KLF4 C1QTNF6 EREG ENPP4 SPRY1 SH2D2A FOXO4 KIF13B ITGA11
Column: Table2.XLSX-Specific_mRNAs_in_ceRNAnetworks-HNSC
Caption: Click here for additional data file

Genes (50): STK39 SMOC1 ENAH DNM3 PLAG1 GNPNAT1 RUNX3 SLC7A11 KMT5C LAMC1 SMAD6 ITGA2 LIMK1 FANCE MYO10 CA2 TDRKH MAFG PNRC1 ITGA6 DNMT3A H2AZ1 OSBPL6 CBX2 KIFC2 COL15A1 C8orf33 BHLHE40 ANKRD52 SCML2 LPL PTP4A3 EXO1 DUSP6 TMEM164 GADD45A PFKFB3 AUTS2 SNCG ZNF607 JPT1 CD69 PLXNA1 ROBO1 NRBF2 ERRFI1 HIVEP1 EFNA3 E2F8 B3GNT5
Column: Table2.XLSX-Specific_mRNAs_in_ceRNAnetworks-LIHC
Caption: Click here for additional data file

Genes (9): DUSP19 FAM184A HOXC8 PALM2AKAP2 MKX NOVA1 TMPRSS3 TNFRSF10B MAP7
Column: Table2.XLSX-Specific_mRNAs_in_ceRNAnetworks-STAD
Caption: Click here for additional data file

Genes (13): SKP2 BTBD3 PDE4D PLK4 FYCO1 ITGB8 FOXP1 RAB11FIP2 STX12 KIAA0513 PPP1R9A SATB1 PDE7B
Column: Table2.XLSX-Specific_mRNAs_in_ceRNAnetworks-ESCA
Caption: Click here for additional data file

Genes (61): DNM3 COL15A1 STK39 SOX12 GNPNAT1 B3GNT5 ITGA2 C8orf33 SRPX LAMC1 ADAMTSL3 BUB1 CBX2 CDC7 PNRC1 EFNA3 CD69 BHLHE40 KIFC2 HIVEP1 AUTS2 RUNX3 PFKFB3 CA2 FANCE ROBO1 SCML2 MYLK LPL TDRKH GADD45A TMEM164 H2AZ1 SYBU E2F8 PTP4A3 LMNB2 DNMT3A ZNF607 RIPOR2 JPT1 NRBF2 SMOC1 MYO10 OSBPL6 SLC7A11 ENAH SMAD6 ANKRD13B ITGA6 SNCG EXO1 MAFG PLXNA1 SPRY2 LIMK1 DUSP6 ANKRD52 KMT5C PLAG1 ERRFI1
Column: Table1.XLSX-ceRNA_networks_in_gastoinstenal-Unnamed_1; Table1.XLSX-ceRNA_networks_in_gastoinstenal-Unnamed_2
Caption: Click here for additional data file

Genes (26): PDZD2 VAMP2 UST COL7A1 MYLK FAM184A HOXC8 ATP8B2 PPP1R3C TNFRSF10B MKX FGF13 MEIS1 ADAMTSL3 MAP7 NTN1 L1CAM DUSP19 PCDH7 NFIX TTLL7 HELLS TMPRSS3 NOVA1 MET LPAR1
Column: Table1.XLSX-ceRNA_networks_in_gastoinstenal-Unnamed_6
Caption: Click here for additional data file

Genes (27): LPAR1 FGF13 MEIS1 FAM184A COL7A1 NTN1 PCDH7 PPP1R3C NOVA1 MAP7 MET TNFRSF10B L1CAM ATP8B2 PDZD2 ADAMTSL3 TMPRSS3 NFIX TTLL7 VAMP2 HOXC8 MYLK UST MKX PALM2AKAP2 HELLS DUSP19
Column: Table1.XLSX-ceRNA_networks_in_gastoinstenal-Unnamed_7
Caption: Click here for additional data file

Genes (44): LPAR1 ABCB6 CAV2 GMFB TTLL7 RRS1 RPS6KA5 MEIS1 ADAMTSL3 L1CAM WNT5A PI15 TRAF5 RBM28 SGPP1 PPP1R3C NTN1 ANKRD13B RPL28 SCML1 TOMM34 HOMER1 DST APC PCDH7 VAMP2 MIER3 MATCAP1 CDC42EP3 DSN1 EDIL3 UST MET MYLK ZNF655 TNK2 BUB1 LMNB2 ARHGAP39 RFWD3 FBXL5 FGFR2 ATP8B2 RIPOR2
Column: Table1.XLSX-ceRNA_networks_in_gastoinstenal-Unnamed_11; Table1.XLSX-ceRNA_networks_in_gastoinstenal-Unnamed_12
Caption: Click here for additional data file

Genes (62): MARCHF3 LY6E PDK4 ANLN NFIX LAMA4 TMC7 ITGA5 BMP1 GNA12 RELT NID2 CCNE1 SH2D2A CDCA4 ZBTB47 KIF23 GADD45B PDZD2 CPS1 GPT2 NAT14 FGF13 SPARC KLF4 KIF13B FOXO4 CHEK1 C1QTNF6 MEIS1 SCN8A ELN EMP1 POGLUT2 ITGA11 SPTBN2 COL7A1 CDC25B TRIP10 HOXC11 PLEKHA6 CSGALNACT2 SPRY2 KIRREL1 HOXC13 SPRY1 ENPP4 SPRY4 SYBU ADAMTS7 SLC16A14 AMOT DIO2 STX1A HELLS PTHLH EREG PSMC3IP SASH1 COL5A2 SNTB1 PPP1R3C
Column: Table1.XLSX-ceRNA_networks_in_gastoinstenal-Unnamed_16
Caption: Click here for additional data file

Genes (61): GADD45B AMOT NID2 NFIX ELN ZBTB47 STX1A PPP1R3C CDC25B PDZD2 KIRREL1 LY6E COL5A2 EREG GPT2 SLC16A14 ANLN CCNE1 HOXC13 FOXO4 BMP1 HELLS HOXC11 DIO2 PTHLH KIF13B FGF13 POGLUT2 TMC7 ADAMTS7 LAMA4 KIF23 SPRY1 PLEKHA6 SH2D2A SPTBN2 CPS1 TRIP10 C1QTNF6 GNA12 SNTB1 RELT ITGA11 KLF4 CSGALNACT2 SYBU PDK4 SPRY4 ITGA5 CHEK1 SCN8A PSMC3IP COL7A1 SASH1 EMP1 SPRY2 MEIS1 ENPP4 SPARC CDCA4 NAT14
Column: Table1.XLSX-ceRNA_networks_in_gastoinstenal-Unnamed_17
Caption: Click here for additional data file

Genes (69): ATP11A HECW2 ZNF662 FGFR2 COL7A1 TTYH3 NRG1 CPEB2 SRPX CDC7 SOX12 TOMM34 TTLL7 PI15 MET ETNK1 POGLUT2 RIPOR2 UST TGFA SGPP1 PMEPA1 ATP8B2 ZEB1 MEIS1 DAAM2 CDC14A HELLS ZNF655 NDRG4 URB2 ADAMTSL3 ANKRD13B MYLK CKAP2 SCARA3 P3H1 LOXL2 EDIL3 HOMER1 CSF1 L1CAM WNT5A FOSL1 PPP1R3C NTN1 COL1A1 FGF13 VAMP2 EPHB4 SPARC DIO2 RBM28 SLC6A6 ARHGEF19 TRAF5 ATP2B1 KIF26A LPAR1 RRS1 PCDH7 STC1 SCML1 MIER3 TARBP1 SLC7A5 APC STX1A COL5A2
Column: Table1.XLSX-ceRNA_networks_in_gastoinstenal-Unnamed_21; Table1.XLSX-ceRNA_networks_in_gastoinstenal-Unnamed_22
Caption: Click here for additional data file

Paper: PMC8819090
